Paper: PMC11735381
Gene lists read by software from the paper's tables and supplementary files (Rummagene). Names were converted to human gene symbols, whatever the organism studied; row order is not kept.

Column: 41588_2024_1978_MOESM4_ESM.xlsx-ST6-Unnamed_1; 41588_2024_1978_MOESM4_ESM.xlsx-ST9-Unnamed_4
Genes (46): IL25, SOX5, MKNK1, ARID2, CAV1, CACUL1, FNDC3B, CCDC141, SETBP1, TBC1D2B, SCN5A, MTHFSD, FOLH1, TBX20, AKAP6, MOB3C, ILRUN, ZFHX3, TCP11, ADK, NTMT2, ADPRHL1, CEP68, TBX5, SH3PXD2A, NKX2-5, KLHL3, MKLN1, SENP2, HCN4, HLF, BAG3, PPARGC1A, FAM13B, VGLL2, BCAR3, SCN10A, CAMK2D, BCL2, ERBB4, RNF207, PITX2, CDK6, TCP11L2, CRIM1, CAMK2G

Column: 41588_2024_1978_MOESM4_ESM.xlsx-ST7-Unnamed_2
Genes (6): PITX2, SCN5A, ROS1, PLEKHA3, TBX20, TTN

Column: 41588_2024_1978_MOESM4_ESM.xlsx-ST10-Unnamed_5
Genes (43): ILRUN, NKX2-5, HLF, VCL, KLHL3, SETBP1, CDK6, SNRPC, FAM13B, CDC42BPA, NTMT2, ERBB4, ANKS1A, ADK, COQ8A, CAMK2G, PPARGC1A, KIFAP3, ARID2, SCN10A, CDKN1A, HCN4, RAB1A, FOLH1, SENP2, SLC22A17, TBX5, ZFHX3, CRIM1, CCDC141, CAMK2D, BCL2, CAV1, BAG3, RNF207, MKLN1, IL25, TCP11, BLTP3A, CEP68, WNT8A, FNDC3B, AP3M1

Column: 41588_2024_1978_MOESM4_ESM.xlsx-ST11-Unnamed_1
Genes (26): CRIM1, NTMT2, MKLN1, CAV1, MTHFSD, CEP68, BCL2, FOLH1, HLF, ADK, FAM13B, MKNK1, CACUL1, SCN10A, NKX2-5, MOB3C, VGLL2, CAMK2G, BCAR3, TCP11, ILRUN, CDK6, KLHL3, CAMK2D, TBC1D2B, SENP2

Column: 41588_2024_1978_MOESM4_ESM.xlsx-ST11-Unnamed_6
Genes (29): CAMK2D, HLF, CAV1, CRIM1, FAM13B, FOLH1, METTL18, SNRPC, SCN10A, POFUT4, COQ8A, MOB3C, BCAR3, ILRUN, SCYL3, EHHADH, CEP68, CACUL1, REEP2, BLTP3A, MYOZ1, CAV2, VGLL2, SYNPO2L, GATAD1, CIB2, AGAP5, BCL2, CDC42BPA

Column: 41588_2024_1978_MOESM4_ESM.xlsx-ST20-Unnamed_1
Genes (5): SCN5A, SMAD6, MYBPC3, LMNA, TTN

Column: 41588_2024_1978_MOESM4_ESM.xlsx-ST22-Unnamed_3
Genes (687): CSRNP1, ETF1, COMTD1, TMEM41A, EFCAB14, CDC42BPA, CDKN1A, NEO1, NASP, DHX38, ILRUN, PCK2, IL25, CALHM1, RGS10, ITPR3, WNT2, PSME2, PIM1, MDP1, FMO3, DNAI7, SERPINB5, CDC23, SLC22A13, DUSP29, DHODH, SLC7A8, MATCAP2, NUDT13, CYP4A11, TFEC, ACTR2, MYOT, XIRP1, BCL2, CDK6, OR6J1, SRSF3, NT5C2, SFR1, WNT8A, CYP17A1, KRAS, JPH4, C6orf89, CHRNA5, PCTP, METTL18, CTNNA1, TMEM100, GOLGA6A, CHAMP1, MAPK13, PRKD3, GOLGA4, SORCS3, ESPN, P4HA1, ADAMTS7, OXSR1, ERBB4, LGALSL, CRABP1, MCMBP, LHFPL5, REEP2, WDR48, DENND10, OR4C12, CDC25C, LMNTD1, PXT1, CX3CR1, SERTAD2, NDST2, GOLGA6B, SERPINB13, TBC1D21, EIF2AK2, PSTPIP1, C14orf119, RBM19, PRRX1, SIL1, DHRS4, SERPINB2, NOP9, MTCH1, KPNA5, RFX6, NEDD8, PML, SLC19A2, PI16, F3, SKIC8, FOLH1, HCN4, STN1, SERPINB7, DUSP1, PRKRA, INPP5F, PHF13, COQ8A, BAG3, SDE2, SH3PXD2A, MYH6, KNCN, TRANK1, NME7, DHRS2, POFUT4, ICMT, RAB44, IRF9, ADPGK, LRRTM2, ST7, RWDD1, GPRC6A, SEC23IP, CYP11A1, PRMT5, SPOCK1, KDSR, NTMT2, DMBX1, KRIT1, UPF3A, KLHL27, ITPKB, CCDC149, ASZ1, HEPACAM2, LRRD1, COL19A1, FNDC3B, MTERF2, MOB3C, HES2, B3GAT2, TSPAN1, NUS1, CLPS, NANOS1, LMBRD1, AKAP9, SH3PXD2B, CALHM2, GRTP1, SLC9D1, AS3MT, DNAJB11, PPP1R3E, SMIM29, MEST, CTDSPL, PDE11A, HNRNPA0, TBX3, DEF6, REC114, FKBP5, IPO4, TEAD3, MRPS16, SOX5, SYNPO2L, PLXNA4, CAMK2G, INSYN1, VPS8, NFATC4, CYP4X1, ACIN1, SLC38A4, IREB2, TMEM202, MSS51, SPRED2, RPSA, DNAJC11, LURAP1, HOMEZ, CPNE5, CCR8, TRIM64C, MRPL52, TMEM263, RELCH, ECD, SLC14A2, HMG20A, TUBGCP3, PCGF6, MMD, ISLR, PHLPP1, SFXN4, FKBP7, CHRNB4, CFAP58, TNFRSF11A, ZFHX3, PABPN1, TM9SF1, LTB4R2, CALHM3, MOBP, OIT3, GRK1, SRPK1, CRIM1, CMTM5, RFX4, STXBP4, PSMB11, CKAP4, CAMK2D, SH2D7, TES, MAPK14, CCDC141, EEPD1, ZGRF1, HAUS4, LRRFIP2, STRA6, SERPINB10, OR4C13, MDGA1, RRH, RPL26L1, MORF4L1, BORCS7, GRK5, ANKS1A, GHSR, TBX20, CCDC17, PKD2L2, SLC14A1, QPCT, CFI, TIAL1, RAD54L, BLTP3A, HERPUD2, GNGT1, SDSL, ACVR2B, TNIK, HSPA9, C12orf75, CIDEB, CYP4B1, BCAR3, THTPA, ECT2, TOM1L1, RNF31, SCN10A, AP1G2, ZNF76, HYKK, ARHGAP5, BNIP5, SLC7A7, ZSWIM8, VCL, PSME1, F7, LOXL1, ABCA4, FEZ2, SESTD1, LARP7, SEC24C, GPBP1L1, ADGRB3, PLD1, NCEH1, EGF, CFAP70, CALHM5, LRIT3, NUAK1, MLH1, ATP5MK, CD276, HES3, STIL, NPAS3, SULT6B1, RNF8, VILL, COL17A1, DAD1, DCUN1D2, SLC25A38, KCNAB2, ZBTB48, OR4X2, MTF2, SAMD8, CAPZA2, PLAU, STRN, TMEM217, OR4X1, PSMB5, ARHGAP29, NEUROG2, PSEN2, FGD2, DHRS4L2, TSPYL1, GFRA3, SLC22A17, DHX15, CYP51A1, SCN5A, SCUBE3, TBC1D22B, PRDX3, CAV1, SCAF11, CPEB4, CHCHD1, CPNE6, FAM204A, PODXL, PLCD1, BNIP1, FAAH, MTERF1, THAP3, H3-3A, ATP6V0E1, NUDT3, SEPTIN7, RPEL1, SNRPC, RIPK3, CLPSL1, OR4A47, PLEKHG5, HEXA, CTSH, GPATCH11, CPA1, PELI1, OR4B1, UQCC2, CCDC167, LINGO1, VPS50, NUBPL, FAM162B, SERPINB8, SOD3, NEURL1B, MIXL1, CPA5, ERGIC1, MMP14, NEURL1, BCL2L2, RPS10, CHD5, ITGA9, EIF3A, HPR, FOXE3, BRD8, VGLL2, MROH9, GAR1, RSPH4A, NELL2, NDUFAF7, DNAJC9, AHSG, STOML1, SERPINB4, SPATA16, FITM1, ANXA7, CALCR, TULP1, HMGA1, FAM133B, RBM45, HEATR5B, PDCD11, PROZ, REC8, UQCRH, FAM135A, F10, CAV2, LIN9, C3orf70, BRPF3, SIGLEC15, STK38, IGF2BP2, IRAG2, ANKFN1, CEBPE, TAL1, PPP3CB, CHMP4A, CLPSL2, CMTR1, C14orf93, OSBPL6, TAF5, TRIM49B, KIF20A, ANK2, ARIH1, FMO2, KLHL21, MLN, ATP11A, TMEM255B, ZFHX2, TAF11, AKAP6, TNFRSF25, C5orf47, TINF2, UBTD2, ZCCHC2, ABHD4, RASA3, CHRNA3, RBM23, FANCE, DCAF11, LEMD2, DTD2, NSG2, OR4S1, CFTR, POMGNT1, ISLR2, GSTO2, TSSK4, STUM, ETV5, SAMD9, ADK, ADCY4, ATP4B, DGKG, SLC38A2, CACUL1, NT5DC1, EGR1, PLPP4, PARP1, ABCD3, OGFRL1, SDS, DCLK3, NGDN, SERPINB12, FAM13B, SLC1A4, CRYGS, SELL, IDH3A, TTC21A, CYP4Z1, TSPYL4, ACSBG1, STC2, SCYL3, SMAP1, SETBP1, CDC16, HLF, PPARD, OR4C3, BLZF1, PCID2, CNNM2, PITX2, NPTN, ZNF678, SPAG16, MKNK1, KLHL3, ABTB3, TCP11L2, TSPAN3, GOPC, ANLN, DPY19L1, OR4C5, TGM1, NPSR1, TBX5, NPHP4, GATAD1, KDM3B, CDH24, GRM4, CREBRF, SERPINB3, ARSJ, ACOT7, SLC22A14, CCDC181, WBP1L, ADPRHL1, USP54, MET, CUL4A, PMFBP1, PLEKHA3, VPS4B, FAM149B1, ETFRF1, SAMD9L, BCAT1, DBX2, HIGD2B, SLC38A1, EVI5, JMJD4, SPACA7, NSUN4, GPR153, DSE, EIF2B5, PNPLA1, TCP11, GCLM, FNBP1L, DLEC1, AP3M1, DNAJA4, CEP41, ETV7, TNFSF10, SDHAF4, ARMC12, VIT, RPL10A, PIK3R3, ENPEP, DNTTIP2, SPDEF, RABGGTA, HP, ROS1, ELOVL6, AJUBA, MYH7, RIC8B, EPM2AIP1, FIRRM, CAMTA1, GSTO1, LAMP1, SELE, GMPR2, ANO6, CMPK1, CCDC33, WNT9A, TRA2B, DR1, RAB1A, CRY1, ITPRIP, LRRC41, RAB11FIP2, SELP, SCN11A, TSGA13, KCTD20, RNF207, EPG5, TMEM212, INA, EHHADH, MAP3K13, KAT6B, PRSS38, SENP2, IP6K3, VDAC2, PACSIN1, MAST2, MCU, NME5, LRP10, NOL9, SLK, F5, FOXD2, TBC1D2B, RPL22, EXOG, SLC35F1, ACBD3, NKX2-5, BBS4, EMC9, XYLB, GAS6, REM2, TAS1R1, PSMA4, EFS, MKLN1, NRL, TMED5, RBM48, FAM53C, ZNF385B, HMSD, MYOZ1, DIPK1A, PDZK1IP1, OXA1L, COPG2, ATPAF1, BOD1, ACAA1, PEX1, CYP4A22, ANKIB1, ZNF503, CARMIL3, MYD88, GORASP1, MCF2L, PPARGC1A, CEBPZ, TEX38, ARID2, ZUP1, LTB4R, SLC26A8, LHX5, LIPH, RASGRF1, TFDP1, RPL5, CEP68, GORAB, RNF212B, KIFAP3, TMEM69, DCBLD1, PRLHR, POLR3B, AFTPH, SNAP47, COX11, TXNL4B, PEAK1, AGAP5, CALHM6, PLA2G12B, PLBD2, PJVK, IKZF2, TBCCD1, CCDC18, TRAPPC3L, DHRS1, CIB2, TTN, COL9A1, CFAP43, MAGEF1, PPIL1, CALHM4

Column: 41588_2024_1978_MOESM4_ESM.xlsx-ST25-Unnamed_1
Genes (371): TMEM41A, ZSWIM8, SKIC8, KIF20A, ANKIB1, PIK3R3, MSS51, SFXN4, CDKN1A, HES2, POLR3B, BCL2, CD276, NOL9, TBX5, NME5, TRIM64C, DCUN1D2, CYP4X1, CIB2, KLHL3, NUAK1, TMEM212, SLC9D1, PNPLA1, FAM204A, PPIL1, NDST2, EIF3A, ERVW-1, CAMK2G, LRRFIP2, DCBLD1, SELL, INA, PJVK, PRDX3, ACTR2, CEBPE, SETBP1, CFAP43, DNTTIP2, POFUT4, PPP1R3E, MET, NSUN4, CACUL1, LRRD1, ACSBG1, PPP3CB, ST7, SAMD9, BCL2L2, VILL, NKX2-5, CAV1, VCL, CDH24, EFCAB14, GRM4, TBC1D21, OXSR1, ANKS1A, BCAT1, FAAH, MTCH1, REEP2, PLEKHG5, CDK6, BNIP5, SCAF11, ACAA1, CDC23, ETV7, PRLHR, DR1, MCMBP, BCAR3, CAV2, CALHM1, DHRS2, LAMP1, GRTP1, ACIN1, GFRA3, TSPAN1, TTN, TCP11, TNFSF10, MYOT, GPR153, SLC22A14, ESPN, EHHADH, CAPZA2, CTDSPL, HAUS4, SFR1, AJUBA, THAP3, STUM, CEP68, LIPH, SDHAF4, MYD88, C14orf93, JPH4, PSEN2, SERTAD2, FGD2, MAP3K13, ATP4B, SEC24C, RFX4, KDM3B, BNIP1, KCTD20, PSMB11, PRKRA, ZFHX2, PIM1, RNF207, GCLM, TMEM255B, PCTP, TFEC, PHF13, ADK, CPNE5, CHD5, ZBTB48, BOD1, CKAP4, FEZ2, TULP1, PKD2L2, AGAP5, SMIM29, METTL18, SPRED2, MYH7, STK38, KRIT1, ERGIC1, SERPINB12, RPL10A, TAS1R1, F10, DLEC1, SERPINB3, SLC38A2, ICMT, BLTP3A, HMGA1, CYP4Z1, SAMD9L, PSMB5, FAM133B, NGDN, SLC1A4, ERBB4, SCN11A, ROS1, RBM19, REM2, SLK, RAB1A, DEF6, UQCRH, SCUBE3, ITPKB, ACVR2B, ARHGAP5, HES3, CALHM2, RGS10, SESTD1, ATP6V0E1, EGR1, TOM1L1, C6orf89, EFS, STC2, TMEM100, FAM135A, GOPC, PACSIN1, HCN4, DPY19L1, IRAG2, RBM23, ATP5MK, COX11, SPDEF, SERPINB5, BRD8, KCNAB2, ATPAF1, SERPINB13, PCID2, PABPN1, RBM48, SMAP1, HLF, PI16, PEX1, ILRUN, AKAP6, MYOZ1, CMTM5, CYP4A11, FNBP1L, TBC1D2B, PLAU, ADPRHL1, COL19A1, FOLH1, DNAJA4, KNCN, NUS1, PHLPP1, XIRP1, NTMT2, XYLB, COQ8A, PLD1, TEAD3, FANCE, LRRC41, FAM13B, KLHL21, PXT1, ARID2, EXOG, DNAJC11, RAD54L, CHCHD1, GOLGA4, ETV5, CALHM3, NPTN, GATAD1, TTC21A, SYNPO2L, NUDT3, SRSF3, VIT, HOMEZ, CFAP70, RPL22, PCGF6, PPARGC1A, SCYL3, NANOS1, F7, SENP2, CRIM1, SNRPC, WNT8A, PROZ, ANXA7, CYP4B1, TNFRSF25, TBX3, SLC22A17, SERPINB4, RFX6, POMGNT1, RNF212B, GPRC6A, STN1, GORASP1, ZNF76, ITGA9, AP1G2, TAF5, SLC7A8, CUL4A, CCDC141, C14orf119, RIC8B, KIFAP3, BRPF3, GRK1, HNRNPA0, IDH3A, NPHP4, MOB3C, CDC25C, NEO1, CDC42BPA, COL9A1, ZFHX3, FKBP7, C3orf70, AP3M1, USP54, CRABP1, RPL26L1, KAT6B, SPOCK1, DUSP1, MYH6, ACOT7, PLCD1, INPP5F, TRIM49B, GHSR, TFDP1, SELE, NPAS3, ARSJ, PRRX1, PPARD, TAF11, HERPUD2, WDR48, GAS6, PDCD11, NEURL1, GSTO1, PITX2, RPS10, IL25, CSRNP1, GRK5, SLC14A2, FNDC3B, TIAL1, TBX20, THTPA, LINGO1, DMBX1, TRA2B, PRMT5, SLC22A13, RAB44, VPS4B, IGF2BP2, ABCA4, STXBP4, ETF1, KDSR, SCN5A, INSYN1, SH2D7, BAG3, MKNK1, MMD, LURAP1, PLEKHA3, PODXL, TES, ENPEP, COL17A1, DENND10, REC114, VGLL2, TCP11L2, SLC38A1, TEX38, SH3PXD2A, SCN10A, IREB2, SEC23IP, FAM53C, CAMK2D, CREBRF, FAM162B, MKLN1, GORAB
